Paper: PMC5715098 (part 5 of 5)
Gene lists read by software from the paper's tables and supplementary files (Rummagene). Names were converted to human gene symbols, whatever the organism studied; row order is not kept.

Column: 41467_2017_1193_MOESM8_ESM.xlsx-T3-T4-Unnamed_10
Caption: all the predicted logics during the three stages of the CM differentiation (Supplementary Data **5**)  Supplementary Data 5
Genes (63): SYT6, MLF1, AK1, RCOR2, CYB5R3, COL16A1, APRT, PCDH17, OVOL2, NAT10, PDLIM3, RPS3, IL6, FBXO28, TMEM263, NANOG, RAB25, SCHIP1, TANC1, SLC27A2, TCF7L1, SEPHS1, PARP1, CASQ1, CNTNAP2, SLC7A1, FSCN1, MGST1, RAB31, SIX4, KRT8, EGFL8, FOXD1, TUBB3, VCAM1, MT1F, SERTAD2, TUBB2B, TTF2, PAM, PIM2, TSPAN7, COL13A1, H4C8, ADCY3, TYRP1, FGF9, HSPA1A, LRRC17, ZIC3, PCDH18, PTPN13, VGF, FOXA3, SLC25A12, GTF2E1, MOCOS, DHX33, LRP8, NKD1, NRIP3, SOX8, COL4A5

Column: 41467_2017_1193_MOESM8_ESM.xlsx-T3-T4-Unnamed_11
Caption: all the predicted logics during the three stages of the CM differentiation (Supplementary Data **5**)  Supplementary Data 5
Genes (63): TNFRSF11B, MYOZ3, COL9A2, PLEKHA7, H2BC21, MYOM2, RRAGD, P2RX1, TTLL12, CTSV, GADD45A, NFIX, FOXD1, MT1X, PTBP3, EXOSC3, UGP2, LRRC39, MYH7B, HEATR1, BMP5, CYB5D1, RBP1, ZNF581, INHBE, HAND1, ACTA1, SOCS2, CRYAB, HSPA2, IGFBP5, HAND2, PLEKHA4, TRIM55, SINHCAF, A2M, LSMEM2, LIN28B, PLS1, CDH1, CPVL, SMARCC1, ZIC3, CCN1, HAS2, EFNB1, FNDC5, ADCY3, RCC2, CD99L2, TUBB2A, RELN, ECHDC2, LUM, PDLIM7, RFWD3, POU5F1, SH3GL2, OSBPL10, MYLK, ECHDC3, MBNL2, TLCD1

Column: 41467_2017_1193_MOESM8_ESM.xlsx-T3-T4-Unnamed_12
Caption: all the predicted logics during the three stages of the CM differentiation (Supplementary Data **5**)  Supplementary Data 5
Genes (52): NOTCH1, TNNI3, PPM1E, GPR160, DHX33, NT5E, AQP10, CAV1, FASN, MSRA, SALL2, CKS2, IGF2, C5, TGFB1I1, KLHDC8B, BMPR2, USP9X, KLHL13, CDS1, CD248, KRT19, PDLIM3, PKP2, GLDC, ATP2B4, ARID3A, NNMT, CDCA7, HENMT1, TENT5B, SKP2, GNPDA1, GABARAPL2, TMEM97, CTSC, DCP2, SSH2, PCDH19, IDH2, STK39, PAK1, EPAS1, LMTK3, DUSP26, PAPSS2, STC2, MEF2C, MTARC2, MAPK13, RIPPLY3, TUBB2A

Column: 41467_2017_1193_MOESM8_ESM.xlsx-T3-T4-Unnamed_13
Caption: all the predicted logics during the three stages of the CM differentiation (Supplementary Data **5**)  Supplementary Data 5
Genes (53): FABP3, DUSP6, APOBEC2, POLR3G, MT1X, WNT2, APOC1, IL13RA1, POLR3GL, TEX2, PCDH17, GNPDA1, FBLN2, BASP1, SLC2A12, PLXDC2, MYOZ2, SCG2, ATP1A2, CCM2L, PLEKHA4, GLIPR1, LYN, HLA-DOA, PTPN13, CCND2, PRADC1, FKBP11, HBEGF, ITPR3, PLPP2, GPD1L, NUP160, LMNA, PYGL, CKMT2, ACACB, NFIB, AMHR2, RND2, ITGB1BP2, ENO2, MICAL2, APOA2, PPM1H, NELL2, RAC3, MGST2, RPS21, FLNC, EFEMP2, LEFTY2, ETV4

Column: 41467_2017_1193_MOESM8_ESM.xlsx-T3-T4-Unnamed_14
Caption: all the predicted logics during the three stages of the CM differentiation (Supplementary Data **5**)  Supplementary Data 5
Genes (47): PLEKHA6, PHLDB2, LDB2, MTA3, HADHB, CNN1, C1orf105, CHGA, GEM, RNF103, ID2, APOA1, FASN, USP9X, GNG4, LGALS1, RCC2, GLS, KRT8, PRRX2, F2RL1, SELENOM, NT5E, HAND1, MYOZ2, RRAD, PAQR4, RSPO3, E2F5, ADM, FOSB, EML4, FHL1, LOX, KIT, SFRP1, LYL1, PRPS2, SEMG1, IMPDH2, PCOLCE2, LRRN1, C1orf94, TM2D1, CDC42EP5, GABRP, PRKAG2

Column: 41467_2017_1193_MOESM8_ESM.xlsx-T3-T4-Unnamed_15
Caption: all the predicted logics during the three stages of the CM differentiation (Supplementary Data **5**)  Supplementary Data 5
Genes (44): SLC44A1, TMEM51, HSPB7, FOS, MAP3K20, BTG2, AMOT, SMPDL3B, TCEAL2, TESC, KIF15, MB, LRRC17, THBS4, PAICS, BPNT2, ATP1B1, EMP1, TOP2A, ADAMTSL2, SOX13, C7, RRAD, GATAD2A, GPC1, NPY, ANXA1, CHGA, MATK, A2M, THBS1, PTPRF, TERF1, MGP, SOCS2, LDB2, BAIAP2L1, PPM1H, PTP4A3, TAP1, DCN, MPC1, LITAF, OTX2

Column: 41467_2017_1193_MOESM8_ESM.xlsx-T3-T4-Unnamed_16
Caption: all the predicted logics during the three stages of the CM differentiation (Supplementary Data **5**)  Supplementary Data 5
Genes (41): ALDOC, TIMELESS, CMYA5, TKT, ALDH18A1, RERG, KIFAP3, MCEE, TBX3, HSPB3, MOAP1, ITGB3BP, FRMD5, TMEM125, HOXC8, CCDC3, PYGB, FOXC1, TIPE3, GPR176, PGM2L1, TCF4, IGFBP3, ADGRG5, NUDT11, EIF1B, AFP, ADGRG2, ATP7B, ELAPOR2, ACTN2, MATN2, FHL2, PLN, BOP1, TFAP2C, CGN, IDH2, IER3, FGF2, SLC11A2

Column: 41467_2017_1193_MOESM8_ESM.xlsx-T3-T4-Unnamed_17
Caption: all the predicted logics during the three stages of the CM differentiation (Supplementary Data **5**)  Supplementary Data 5
Genes (42): PITX1, STC1, SCHIP1, SLC25A19, PLEKHA6, HEY1, ARID3B, TMEM88, FNDC5, COL16A1, ANGPT2, AQP10, RHBDL3, LPL, DPYSL3, RAB9B, CAD, NUSAP1, PMP22, PYGB, SUPT16H, HMGCR, RND2, H2AC6, NMRK2, BMP5, LGALS3BP, TEX2, ACTN2, ARHGEF19, PIF1, FEZ1, BRINP3, ZNF641, PTBP1, THBS1, FGFR3, ANGPTL2, H2BC12, PRADC1, VAMP8, ANKMY2

Column: 41467_2017_1193_MOESM8_ESM.xlsx-T3-T4-Unnamed_18
Caption: all the predicted logics during the three stages of the CM differentiation (Supplementary Data **5**)  Supplementary Data 5
Genes (37): CTSL, RPRM, MYLK, PPAT, UST, NDUFB3, MTSS1, RSPO2, PAPSS2, TOP2A, SMARCC1, DSG2, EFEMP2, MICAL2, SLC15A3, TNNI3K, SMAD6, TCF7L1, BAIAP2L1, MAN1C1, TMEM71, MT2A, JAZF1, ATP1A2, MAP3K1, DLK1, FYCO1, PHLDB2, ABRACL, FSD2, IL1B, ANXA6, S100A6, ADGRG2, MYOM2, FGF9, CDH2

Column: 41467_2017_1193_MOESM8_ESM.xlsx-T3-T4-Unnamed_19
Caption: all the predicted logics during the three stages of the CM differentiation (Supplementary Data **5**)  Supplementary Data 5
Genes (35): DES, LUM, BMP2, KIT, TUFT1, LIN9, TESC, MB, SOCS2, BGN, MYRF, CUZD1, TWIST1, SLC39A2, ADAMTS19, MYOZ3, CDH10, TSPAN33, VAMP8, PLAU, FIRRM, TRIM63, SLIT2, MATK, DUSP6, LIMS2, PALLD, JUN, SLC35F2, CAV2, RGMA, CD9, PFKFB4, PON2, C3orf52

Column: 41467_2017_1193_MOESM8_ESM.xlsx-T3-T4-Unnamed_20
Caption: all the predicted logics during the three stages of the CM differentiation (Supplementary Data **5**)  Supplementary Data 5
Genes (34): PLAAT1, PODXL, ISOC1, SNAP91, TBX3, HMGCR, TMEM255A, RPRM, HIC2, LEF1, IDH3A, MYB, FAP, PRSS8, PYGL, STMN2, CREG1, RBM38, PDGFRA, GNPDA1, MOAP1, NFE2L3, CDR2L, ACTA1, DGKI, CST3, PFKFB4, PALLD, LAMA4, CPVL, SDHD, GMDS, TCAP, MGST3

Column: 41467_2017_1193_MOESM8_ESM.xlsx-T3-T4-Unnamed_21
Caption: all the predicted logics during the three stages of the CM differentiation (Supplementary Data **5**)  Supplementary Data 5
Genes (31): LYN, PRODH, PPM1E, ITGA11, GABARAPL2, SLC30A3, NHERF1, SLC11A2, C1GALT1, BNC2, CSRP3, MYO5C, SCG2, EPSTI1, MRAS, BIN1, HES4, SH3RF2, FOXA1, TP53INP2, ISL1, FAM89B, GTF2E1, PEA15, SSH2, C1orf94, ACO2, TYRO3, RTN4IP1, RERG, PDLIM7

Column: 41467_2017_1193_MOESM8_ESM.xlsx-T3-T4-Unnamed_22
Caption: all the predicted logics during the three stages of the CM differentiation (Supplementary Data **5**)  Supplementary Data 5
Genes (32): PHACTR2, PROS1, LMNA, ADISSP, HENMT1, HSPB8, NUSAP1, TENT5A, PDLIM5, PGAM2, FJX1, PELI1, PINK1, BCAT1, LCP1, NPPB, H2AC18, TIMELESS, HES4, BUB1, APOE, MDH1, MCEE, MYH7B, DAZAP2, KIF15, HMGB3, DCN, PPP1R13B, SULF1, MYL4, DRD4

Column: 41467_2017_1193_MOESM8_ESM.xlsx-T3-T4-Unnamed_23
Caption: all the predicted logics during the three stages of the CM differentiation (Supplementary Data **5**)  Supplementary Data 5
Genes (28): GOT1, OXCT1, GABRP, MOCOS, SRPX, SMYD1, DSC2, ZNF467, PLPP7, MYB, MACROH2A2, SPINT2, PIPOX, MSX1, FBXO32, ITGB1BP2, MYH7B, GSTO1, PDHA1, HSPB1, ALDH18A1, DES, ADPRHL1, PCSK5, CNFN, OSBP2, CCNF, CYP27A1

Column: 41467_2017_1193_MOESM8_ESM.xlsx-T3-T4-Unnamed_24
Caption: all the predicted logics during the three stages of the CM differentiation (Supplementary Data **5**)  Supplementary Data 5
Genes (25): MGP, CDH2, COX6A2, TGM2, CDT1, WEE1, MMP1, RRAGD, CHST7, MLPH, SORBS2, HOXD1, HADHB, GYG1, COQ3, SLC39A2, CHD9, CDKN1A, GATAD2A, PTMA, PRKAG2, KLHL41, FST, ZNF148, PPFIA4

Column: 41467_2017_1193_MOESM8_ESM.xlsx-T3-T4-Unnamed_25
Caption: all the predicted logics during the three stages of the CM differentiation (Supplementary Data **5**)  Supplementary Data 5
Genes (25): AFAP1L2, LIN9, CDH3, DDX21, HSPB3, SH3GL3, TTLL12, GTF2E1, KCTD12, KCND2, TBC1D9, TRIM63, RNF150, ATP6V1G2, PRKD1, TMEM123, HAGH, AHNAK, TSPAN6, LAMP5, LYN, MYL9, ARL6IP5, NRP1, C1orf53

Column: 41467_2017_1193_MOESM8_ESM.xlsx-T3-T4-Unnamed_26
Caption: all the predicted logics during the three stages of the CM differentiation (Supplementary Data **5**)  Supplementary Data 5
Genes (25): IGFBP6, DYRK4, CAVIN1, H2AC6, EXOSC3, BAIAP2L2, PRRX1, HOXB7, ELAPOR2, SNTB1, CLDN3, ITGA5, RASD1, SLIT2, RIPOR1, OXR1, MOAP1, RCOR2, LHX2, COLEC12, SH3GL2, RRAS, RAMP1, ATP2A2, TPM1

Column: 41467_2017_1193_MOESM8_ESM.xlsx-T3-T4-Unnamed_27
Caption: all the predicted logics during the three stages of the CM differentiation (Supplementary Data **5**)  Supplementary Data 5
Genes (24): GAD1, KIF26B, TSPAN9, HRC, CREG1, PROM1, PRADC1, HLA-B, PRKAR1B, SLC35F2, EPB41L5, MCEE, BIN1, PDLIM7, SLMAP, PRPH, TUBB2A, SLC1A5, DRD4, PITX2, FREM2, RASGRP3, ADA, CRABP2

Column: 41467_2017_1193_MOESM8_ESM.xlsx-T3-T4-Unnamed_28
Caption: all the predicted logics during the three stages of the CM differentiation (Supplementary Data **5**)  Supplementary Data 5
Genes (22): H2AC18, SLC7A5, FLRT3, TMEM71, CD99L2, RAB3B, MCM5, ITGAV, FOSB, EMILIN2, SERTAD2, RSPO2, EPM2AIP1, LRRN3, CORIN, HEG1, ATP2A2, RPL13A, BTG1, GPRC5C, DCP2, PPP1R1A

Column: 41467_2017_1193_MOESM8_ESM.xlsx-T3-T4-Unnamed_29
Caption: all the predicted logics during the three stages of the CM differentiation (Supplementary Data **5**)  Supplementary Data 5
Genes (23): RERG, TNFRSF11B, HSD17B8, PRICKLE2, FBLN2, KCND2, CCN1, HOXB7, CLDN6, MAB21L2, CRIP2, ADAMTS19, SP5, SMARCD3, PPFIBP2, ARHGEF3, RPRML, HIGD2A, PLAGL1, PRSS23, YPEL5, NNAT, ECHDC2

Column: 41467_2017_1193_MOESM8_ESM.xlsx-T3-T4-Unnamed_30
Caption: all the predicted logics during the three stages of the CM differentiation (Supplementary Data **5**)  Supplementary Data 5
Genes (21): KLHL22, FGF2, CORIN, BNC2, NKD1, DYRK4, LMTK3, CYYR1, EOMES, MASP1, TMEM255A, PDE4D, APCDD1, ATP5PF, MTA3, EPSTI1, CLDN3, SST, PAPPA, STING1, PPARGC1A

Column: 41467_2017_1193_MOESM8_ESM.xlsx-T3-T4-Unnamed_31
Caption: all the predicted logics during the three stages of the CM differentiation (Supplementary Data **5**)  Supplementary Data 5
Genes (21): MLIP, RRS1, FOXF1, HEY1, ITGA5, PIMREG, CST1, FREM1, DGLUCY, CHD7, CRABP2, NHERF1, SP5, CCL2, PGM5, IL17D, ANKMY2, PRKAR1B, CAV2, ENO1, SHMT2

Column: 41467_2017_1193_MOESM8_ESM.xlsx-T3-T4-Unnamed_32
Caption: all the predicted logics during the three stages of the CM differentiation (Supplementary Data **5**)  Supplementary Data 5
Genes (22): CELSR3, SLC2A12, ENO2, CDKN1A, COL2A1, PAQR8, IGFBP7, ST3GAL6, HIC2, HOXA5, RGS4, MEIS2, ADAMTS1, FOXA1, IGFBP6, LRRC32, GP1BB, SLC16A9, SYT13, OSR1, PELI1, PTGR3

Column: 41467_2017_1193_MOESM8_ESM.xlsx-T3-T4-Unnamed_33
Caption: all the predicted logics during the three stages of the CM differentiation (Supplementary Data **5**)  Supplementary Data 5
Genes (22): LRRN3, LYL1, ASXL1, MACROH2A2, PTHLH, BPNT2, RPS21, ZBTB3, LEF1, A4GALT, TIMP1, DKK1, MYL9, PON2, CRIP1, DDAH1, PINK1, CDH10, PCDH19, ALG6, MSX1, TCEA3

Column: 41467_2017_1193_MOESM8_ESM.xlsx-T3-T4-Unnamed_34
Caption: all the predicted logics during the three stages of the CM differentiation (Supplementary Data **5**)  Supplementary Data 5
Genes (19): CDH11, HSPB7, SLC39A14, ADAMTS19, HDAC1, MYH7B, PPIC, NEBL, HOXA5, PPP1R15A, SLN, CRIP2, VWF, FEZ1, H4C12, PRSS23, POPDC3, CYP27A1, TTYH1

Column: 41467_2017_1193_MOESM8_ESM.xlsx-T3-T4-Unnamed_35
Caption: all the predicted logics during the three stages of the CM differentiation (Supplementary Data **5**)  Supplementary Data 5
Genes (16): PRIM1, CKM, GNA14, NIPSNAP2, AARS1, VIM, OAF, DACT1, KCTD12, NEBL, IGFBP3, NKIRAS1, BAMBI, SEMA6A, FOXF1, TMEM178A

Column: 41467_2017_1193_MOESM8_ESM.xlsx-T3-T4-Unnamed_36
Caption: all the predicted logics during the three stages of the CM differentiation (Supplementary Data **5**)  Supplementary Data 5
Genes (17): SRPX, SNAP91, TCF4, DGKI, RHOC, TSLIG3A, PLAU, FBLN2, CBX6, EFNB2, RDH10, TMOD1, IMPDH2, CCDC3, NNAT, HOXB2, MGST3

Column: 41467_2017_1193_MOESM8_ESM.xlsx-T3-T4-Unnamed_37
Caption: all the predicted logics during the three stages of the CM differentiation (Supplementary Data **5**)  Supplementary Data 5
Genes (16): CACNA1C, COL1A2, NPM3, GATA4, ASNS, SYT4, C3orf52, AMOT, COL5A1, RYR2, RIN2, GRAMD1A, CDK6, PLAAT1, ITGA5, FSCN1

Column: 41467_2017_1193_MOESM8_ESM.xlsx-T3-T4-Unnamed_38
Caption: all the predicted logics during the three stages of the CM differentiation (Supplementary Data **5**)  Supplementary Data 5
Genes (16): PGM2L1, FABP3, EMILIN2, RBM20, NRP1, APRT, H4C8, IGFBP7, BMPR2, CAP2, SSPN, FZD4, CDH11, RRS1, RCOR3, NKD2

Column: 41467_2017_1193_MOESM8_ESM.xlsx-T3-T4-Unnamed_39
Caption: all the predicted logics during the three stages of the CM differentiation (Supplementary Data **5**)  Supplementary Data 5
Genes (16): PRSS23, ZNF503, ARL2BP, HACD1, COL3A1, PEBP1, CARD11, FST, SLC39A14, POPDC2, SPRYD3, SDHD, PRKAG2, ENC1, APOBEC2, MATN2

Column: 41467_2017_1193_MOESM8_ESM.xlsx-T3-T4-Unnamed_40
Caption: all the predicted logics during the three stages of the CM differentiation (Supplementary Data **5**)  Supplementary Data 5
Genes (15): COLEC12, CKS2, PCDH20, POPDC2, STAT4, FTH1, HOXB8, RBM24, SEMA6A, PAPPA, CHEK1, NOAZFP, FBN2, FXYD6, TNC

Column: 41467_2017_1193_MOESM8_ESM.xlsx-T3-T4-Unnamed_41
Caption: all the predicted logics during the three stages of the CM differentiation (Supplementary Data **5**)  Supplementary Data 5
Genes (14): ROR2, BOP1, EEF1A2, PRNP, FAM89A, TSPAN32, SYT13, CKM, NCOA4, IFITM1, MDH1, HOXB5, SMYD1, EFNB3

Column: 41467_2017_1193_MOESM8_ESM.xlsx-T3-T4-Unnamed_42
Caption: all the predicted logics during the three stages of the CM differentiation (Supplementary Data **5**)  Supplementary Data 5
Genes (14): DDAH1, SYNPO2L, H2BC21, HOXB8, SVEP1, COL1A2, TNNC1, FLRT2, ARHGAP1, COL1A1, DSG2, TTF2, NPM3, WASHC3

Column: 41467_2017_1193_MOESM8_ESM.xlsx-T3-T4-Unnamed_43
Caption: all the predicted logics during the three stages of the CM differentiation (Supplementary Data **5**)  Supplementary Data 5
Genes (13): CRABP2, NDN, ELAPOR2, LIX1, RGS5, RASD1, SPRYD3, KCNG3, IRX3, MYL3, MYCN, TTYH1, GATA5

Column: 41467_2017_1193_MOESM8_ESM.xlsx-T3-T4-Unnamed_44
Caption: all the predicted logics during the three stages of the CM differentiation (Supplementary Data **5**)  Supplementary Data 5
Genes (12): PPAT, NETO2, DAB2, C1QBP, ENO3, H1-2, CHD9, HAND2, PYCARD, S100A16, KRT8, AMHR2

Column: 41467_2017_1193_MOESM8_ESM.xlsx-T3-T4-Unnamed_45
Caption: all the predicted logics during the three stages of the CM differentiation (Supplementary Data **5**)  Supplementary Data 5
Genes (12): PPP1R14C, LRRC49, CARD11, NSG1, FREM2, GNA14, NDUFB3, SYNPO2L, IGFBP7, MYH7, ETFDH, IRX4

Column: 41467_2017_1193_MOESM8_ESM.xlsx-T3-T4-Unnamed_46
Caption: all the predicted logics during the three stages of the CM differentiation (Supplementary Data **5**)  Supplementary Data 5
Genes (12): TEK, ACKR3, CUEDC1, SMAD6, CDCA5, TM4SF1, TSLIG3A, APOC1, SMPX, KLF2, XPO4, DLK1

Column: 41467_2017_1193_MOESM8_ESM.xlsx-T3-T4-Unnamed_47
Caption: all the predicted logics during the three stages of the CM differentiation (Supplementary Data **5**)  Supplementary Data 5
Genes (12): MYL3, C1GALT1, TIPARP, CHST9, TYRP1, TCF7L1, TSPAN9, KIFAP3, PAQR8, HAPLN1, FRMD3, PGM5

Column: 41467_2017_1193_MOESM8_ESM.xlsx-T3-T4-Unnamed_48
Caption: all the predicted logics during the three stages of the CM differentiation (Supplementary Data **5**)  Supplementary Data 5
Genes (10): FLRT2, SCG2, ANKMY2, TNNT2, DUSP3, CHEK1, SLC25A4, GADD45A, RGS4, LGALS1

Column: 41467_2017_1193_MOESM8_ESM.xlsx-T3-T4-Unnamed_49
Caption: all the predicted logics during the three stages of the CM differentiation (Supplementary Data **5**)  Supplementary Data 5
Genes (9): SH3GL3, POLR3GL, SIPA1L2, MYH6, MELK, LRP8, SLC40A1, MGST3, PLK4

Column: 41467_2017_1193_MOESM8_ESM.xlsx-T3-T4-Unnamed_50
Caption: all the predicted logics during the three stages of the CM differentiation (Supplementary Data **5**)  Supplementary Data 5
Genes (9): AK1, PPIC, ASPM, CNIH4, CDCA7, CPS1, CDX2, MYL7, CTSB

Column: 41467_2017_1193_MOESM8_ESM.xlsx-T3-T4-Unnamed_51
Caption: all the predicted logics during the three stages of the CM differentiation (Supplementary Data **5**)  Supplementary Data 5
Genes (8): TACC1, STAT3, TGFBI, TRIM55, RSPO2, GSTO1, LMNB2, SLC39A1

Column: 41467_2017_1193_MOESM8_ESM.xlsx-T3-T4-Unnamed_52
Caption: all the predicted logics during the three stages of the CM differentiation (Supplementary Data **5**)  Supplementary Data 5
Genes (8): MATCAP2, FOS, IGFBP3, ACSL1, TMEM98, LRRC17, CHST6, OSR1

Column: 41467_2017_1193_MOESM8_ESM.xlsx-T3-T4-Unnamed_53
Caption: all the predicted logics during the three stages of the CM differentiation (Supplementary Data **5**)  Supplementary Data 5
Genes (8): CHST13, SDHD, TMEM185A, GUCY1A1, PCDH20, SOD3, LYL1, COL5A2

Column: 41467_2017_1193_MOESM8_ESM.xlsx-T3-T4-Unnamed_54
Caption: all the predicted logics during the three stages of the CM differentiation (Supplementary Data **5**)  Supplementary Data 5
Genes (7): PPP1R15A, KBTBD8, AURKB, TNFAIP3, MRPL34, COBLL1, MESP1

Column: 41467_2017_1193_MOESM8_ESM.xlsx-T3-T4-Unnamed_55
Caption: all the predicted logics during the three stages of the CM differentiation (Supplementary Data **5**)  Supplementary Data 5
Genes (6): RHOC, LYN, SIX4, DNAJB9, MAOA, ADGRA2

Column: 41467_2017_1193_MOESM8_ESM.xlsx-T3-T4-Unnamed_56
Caption: all the predicted logics during the three stages of the CM differentiation (Supplementary Data **5**)  Supplementary Data 5
Genes (6): ADAMTS1, ENPP2, CDR2L, PEX11B, LACTB2, CENPF

Column: 41467_2017_1193_MOESM8_ESM.xlsx-T3-T4-Unnamed_57
Caption: all the predicted logics during the three stages of the CM differentiation (Supplementary Data **5**)  Supplementary Data 5
Genes (6): CD58, ST3GAL6, DSG2, SPON1, PCDH19, MTHFD1

Column: 41467_2017_1193_MOESM8_ESM.xlsx-T3-T4-Unnamed_58
Caption: all the predicted logics during the three stages of the CM differentiation (Supplementary Data **5**)  Supplementary Data 5
Genes (6): ATP5MC1, FZD4, SLC2A3, PON2, RPS7, GAS1

Column: 41467_2017_1193_MOESM8_ESM.xlsx-T3-T4-Unnamed_59
Caption: all the predicted logics during the three stages of the CM differentiation (Supplementary Data **5**)  Supplementary Data 5
Genes (6): CCKBR, FHOD3, POPDC3, C1GALT1, DYNC1I1, CITED4

Column: 41467_2017_1193_MOESM8_ESM.xlsx-T3-T4-Unnamed_60
Caption: all the predicted logics during the three stages of the CM differentiation (Supplementary Data **5**)  Supplementary Data 5
Genes (6): PPP3CC, KEL, POLE2, DERA, TNC, SPRYD3

Column: 41467_2017_1193_MOESM8_ESM.xlsx-T3-T4-Unnamed_61
Caption: all the predicted logics during the three stages of the CM differentiation (Supplementary Data **5**)  Supplementary Data 5
Genes (6): COA7, YPEL2, SVEP1, CACNA1C, GYG1, COQ9

Column: 41467_2017_1193_MOESM8_ESM.xlsx-T3-T4-Unnamed_62
Caption: all the predicted logics during the three stages of the CM differentiation (Supplementary Data **5**)  Supplementary Data 5
Genes (6): H3-3B, RNF103, ATP1B1, EOMES, NOPCHAP1, H1-2

Column: 41467_2017_1193_MOESM8_ESM.xlsx-T3-T4-Unnamed_63
Caption: all the predicted logics during the three stages of the CM differentiation (Supplementary Data **5**)  Supplementary Data 5
Genes (6): FBLN1, DEPDC1B, GBP2, MXD4, WNT2, RAI1

Column: 41467_2017_1193_MOESM8_ESM.xlsx-T3-T4-Unnamed_64
Caption: all the predicted logics during the three stages of the CM differentiation (Supplementary Data **5**)  Supplementary Data 5
Genes (6): VEGFC, ETFDH, DAB2, CA2, HMGB3, SLCO2A1

Column: 41467_2017_1193_MOESM8_ESM.xlsx-T3-T4-Unnamed_65
Caption: all the predicted logics during the three stages of the CM differentiation (Supplementary Data **5**)  Supplementary Data 5
Genes (6): EFNA1, TEK, B2M, MGST2, SRL, RCOR2

Column: 41467_2017_1193_MOESM8_ESM.xlsx-T3-T4-Unnamed_66
Caption: all the predicted logics during the three stages of the CM differentiation (Supplementary Data **5**)  Supplementary Data 5
Genes (6): WIPI1, COQ10A, NUP205, TBX2, MCOLN3, BAG3

Column: 41467_2017_1193_MOESM8_ESM.xlsx-T3-T4-Unnamed_67
Caption: all the predicted logics during the three stages of the CM differentiation (Supplementary Data **5**)  Supplementary Data 5
Genes (6): PPP1R13B, ACKR3, EPM2AIP1, PPP1R3C, TIMP1, SINHCAF

Column: 41467_2017_1193_MOESM8_ESM.xlsx-T3-T4-Unnamed_68
Caption: all the predicted logics during the three stages of the CM differentiation (Supplementary Data **5**)  Supplementary Data 5
Genes (5): ZNF467, PCOLCE2, NIPSNAP2, YPEL5, LGALS3

Column: 41467_2017_1193_MOESM8_ESM.xlsx-T3-T4-Unnamed_69
Caption: all the predicted logics during the three stages of the CM differentiation (Supplementary Data **5**)  Supplementary Data 5
Genes (5): TMEM97, ARL2BP, GHR, LIMS2, SUCLG1

Column: 41467_2017_1193_MOESM8_ESM.xlsx-T3-T4-Unnamed_70
Caption: all the predicted logics during the three stages of the CM differentiation (Supplementary Data **5**)  Supplementary Data 5
Genes (5): WNT5A, TMEM106C, TMEM123, KNTC1, LRRC32

Column: 41467_2017_1193_MOESM8_ESM.xlsx-T3-T4-Unnamed_71
Caption: all the predicted logics during the three stages of the CM differentiation (Supplementary Data **5**)  Supplementary Data 5
Genes (5): ANTXR2, GFOD1, EPB41L3, NUP160, ANAPC13

Column: 41467_2017_1193_MOESM8_ESM.xlsx-T3-T4-Unnamed_72
Caption: all the predicted logics during the three stages of the CM differentiation (Supplementary Data **5**)  Supplementary Data 5
Genes (5): SLC16A3, REEP1, IDH1, CAV2, VASH1

Column: 41467_2017_1193_MOESM8_ESM.xlsx-T3-T4-Unnamed_73
Caption: all the predicted logics during the three stages of the CM differentiation (Supplementary Data **5**)  Supplementary Data 5
Genes (5): PAQR8, PWWP3B, FLRT2, NKX2-5, STIL

Column: 41467_2017_1193_MOESM8_ESM.xlsx-T3-T4-Unnamed_74
Caption: all the predicted logics during the three stages of the CM differentiation (Supplementary Data **5**)  Supplementary Data 5
Genes (5): PRRX2, SLC25A4, TPST1, ARID5B, MFAP4

Column: 41467_2017_1193_MOESM8_ESM.xlsx-T3-T4-Unnamed_75
Caption: all the predicted logics during the three stages of the CM differentiation (Supplementary Data **5**)  Supplementary Data 5
Genes (5): BGN, EPHA4, TNFRSF12A, PEA15, MEIS1

Column: 41467_2017_1193_MOESM8_ESM.xlsx-T3-T4-Unnamed_76
Caption: all the predicted logics during the three stages of the CM differentiation (Supplementary Data **5**)  Supplementary Data 5
Genes (5): EDNRA, TENT5C, TMOD1, CHD7, ARL6IP5
